Paper: PMC10800016 (part 2 of 3)
Source: Rummagene, which extracts columns of genes from supplementary tables. Genes are given as human symbols even where the study used another organism, and not in the table's order.

Column: table_s3_20230913_ddad186.xlsx-DUX4-aff_I-Unnamed_1
Genes (975): ABCA7, ABHD3, ABI3BP, ABLIM1, ABLIM2, ABLIM3, ACAP2, ACOT11, ACOT12, ACTA1, ACTA2, ACTC1, ACTN2, ACVR1, ACYP2, ADAM10, ADAM12, ADAM23, ADAMTS2, ADAMTS20, ADAMTS6, ADAMTS7, ADAMTSL1, ADARB1, ADGRA3, ADGRE2, ADGRV1, ADPGK, AEBP2, AFF1, AFF4, AGAP1, AGBL1, AHCYL2, AHDC1, AHR, AHRR, AIG1, ALPK3, AMBRA1, ANAPC7, ANK2, ANKFN1, ANKRD1, ANKRD10, ANKRD13C, ANKS1A, ANTXR1, ANTXR2, ANXA4, AP1G1, APH1B, API5, APLP2, AQR, AR, AREL1, ARFGEF2, ARHGAP10, ARHGAP12, ARHGAP22, ARHGAP23, ARHGAP24, ARHGAP26, ARHGEF11, ARHGEF3, ARID4B, ARIH1, ARPP21, ART3, ASAP1, ASMTL, ASPH, ASTN2, ATG13, ATG14, ATOSA, ATP10A, ATP11B, ATP13A3, ATP1A1, ATP1A2, ATP2A2, ATP6V1E1, ATP8B1, ATP9B, ATXN1, BACE2, BACH1, BAIAP2L1, BCCIP, BCKDHB, BCL2L13, BEST3, BFAR, BICC1, BICD1, BICDL1, BIN1, BLCAP, BMERB1, BNC2, BORA, BPTF, BRWD3, BTAF1, BTRC, BZW2, C12orf42, C1orf21, C8orf33, CACNA1S, CACNG1, CADM2, CALM1, CAMK1D, CAMK2D, CAMSAP2, CAP2, CARHSP1, CASP6, CASQ2, CASZ1, CATSPERT, CAV3, CAVIN4, CCAR1, CCBE1, CCDC12, CCDC138, CCDC141, CCDC148, CCDC200, CCDC3, CCDC30, CCDC91, CCNA1, CCND3, CCNL1, CCNY, CCT3, CD36, CD9, CDC123, CDC14A, CDC42EP3, CDC42SE1, CDH11, CDH13, CDH15, CDK18, CDK8, CELF2, CEMIP, CENATAC, CEP112, CERS6, CFAP251, CFAP95, CFLAR, CHN1, CHP1, CHPT1, CHRNA1, CLASRP, CLIC4, CLMP, CLSTN2, CMIP, CMSS1, CNN3, CNOT1, CNOT6L, CNTNAP2, COA1, COL1A2, COL24A1, COL4A1, COL4A2, COL5A1, COL5A2, COL6A2, COL8A1, COLQ, COPS6, CPEB3, CPHXL, CPT1C, CRADD, CREB3L2, CRISPLD2, CRTC3, CS, CSDC2, CSPP1, CSRNP3, CTBP2, CTDSPL, CTH, CTNNBIP1, CUL2, CYBRD1, CYTH3, DAAM2, DAGLB, DAP3, DCLK1, DDAH1, DDR2, DDX10, DDX17, DDX50, DENND1A, DENND2B, DGKI, DHRSX, DHX34, DHX9, DIO2, DIP2C, DKK2, DLG2, DMD, DNA2, DNAJC15, DNM2, DNM3, DPP4, DPYD, DRC11, DRC2, DTNA, DTWD1, DUXA, DUXB, DYNC1I1, DYNC2H1, DYRK1A, DYSF, EBF1, EFR3B, EGFR, EGLN3, EIF3B, EIF3H, EIF3L, EIF3M, EIF5B, ELMO1, ELN, EMC10, EML2, EML4, EML6, EMP1, EMP2, ENAH, ENOX1, ENPP1, EPC1, EPHB1, EPN2, ERBIN, ESF1, ESYT2, ETFDH, ETV6, EXOC6, EXOG, EXOSC10, EXPH5, EXT1, FADS3, FAF1, FAM110B, FAM117B, FAM13C, FAM174B, FAM222B, FAP, FARS2, FASTKD1, FBN1, FBXL12, FBXL17, FBXL20, FBXL7, FBXO42, FBXO46, FCHSD2, FDPS, FER1L6, FGF13, FGF7, FHIT, FHL2, FHOD3, FIGN, FILIP1, FKBP5, FMN2, FN1, FNBP4, FNDC3B, FOSL2, FOXK2, FOXN3, FOXO1, FOXP1, FRAS1, FRMD4A, FRMD6, FRS2, FRY, FSHR, FYN, GADD45G, GALM, GGT7, GLG1, GLIS3, GLMN, GLUD1, GNAS, GNB1, GON4L, GPATCH2, GPBP1, GPC6, GPHN, GPM6B, GPR153, GPR173, GPSM2, GRAMD1B, GRAMD1C, GRB10, GRB2, GRIK1, GRIN2B, GRK3, GSE1, GTF2F2, GTF2H2C, H2AC6, H3Y1, HACD1, HDAC4, HDAC9, HEATR1, HERC1, HES6, HEYL, HFE, HIF1A, HIP1, HIPK2, HIVEP2, HK1, HKDC1, HNRNPD, HNRNPF, HNRNPM, HS2ST1, HS6ST2, HSDL2, HSF1, HSPBAP1, HSPG2, IGDCC4, IGF1R, IGFBP7, IL1R1, ILK, ILRUN, IMPG2, INPP4B, INPP5B, INTS9, INVS, IP6K3, ITCH, ITGA4, ITGA6, ITGA7, ITGB5, ITGBL1, ITPR1, JAM2, JAZF1, JPH2, KANK1, KAZN, KCNJ6, KCNMA1, KCNMB4, KCNQ1, KCNQ5, KCNS3, KCTD20, KDM4C, KDM5A, KDM5B, KIAA1217, KIF13A, KIF14, KIF21A, KIF26B, KLF6, KLHL29, KMT2A, KMT2C, KPNA2, KPNA6, KPNB1, LAMA2, LAPTM4B, LARP4B, LARS2, LCOR, LDB3, LDLRAD3, LEUTX, LGMN, LHFPL2, LHFPL6, LIMA1, LIMCH1, LIMS1, LPAR1, LRCH1, LRP1, LRP4, LRP5, LRRC39, LRRFIP1, LSM14A, LSP1, LUC7L, MACF1, MACROD1, MAGI1, MAGI2, MALSU1, MAML3, MAP3K5, MAP4, MAPK1, MAT2A, MBD3L2, MBD3L5, MCU, ME3, MED1, MED15, MEF2A, MEF2C, MEGF10, MELK, METTL16, MEX3C, MFAP5, MFN1, MFSD11, MICU1, MID1, MIGA1, MLIP, MNAT1, MOB1B, MOSMO, MPZL1, MRAS, MRC2, MRPS27, MSH2, MSI2, MSL2, MSRB3, MT-ND3, MTFR1, MTHFD1L, MTMR12, MTSS1, MTSS2, MUSK, MYBPC1, MYCBP2, MYH3, MYH7, MYH7B, MYH8, MYL1, MYLK3, MYO18B, MYO1B, MYO1D, MYO5A, MYOF, MYOG, MYOM1, MYOM3, MYOZ2, NAA25, NANS, NAV1, NAV2, NAV3, NBDY, NCAM1, NCOA3, NCOR2, NDFIP1, NDUFAF1, NECTIN3, NEGR1, NEK6, NES, NEXN, NFATC2IP, NFE2L3, NFIA, NFIB, NFIC, NFIX, NFKB1, NFX1, NIN, NMNAT1, NNMT, NOL11, NOP58, NOTCH2, NPAS1, NPAS2, NPEPPS, NPLOC4, NPNT, NQO1, NR2C1, NRDE2, NREP, NRIP1, NRP1, NSF, NT5C2, NTM, NUAK1, NUP153, NUP155, NVL, NXF1, NXN, OBSCN, OBSL1, ODC1, OGDH, OLFML2A, OLFML2B, OPA3, OPHN1, OSBPL10, OSBPL6, OSBPL8, OXSR1, PACS2, PAIP1, PAK1, PALB2, PALM2AKAP2, PALMD, PALS1, PAPPA, PARG, PARN, PARVA, PBX1, PBX3, PCDH9, PCMT1, PCNX1, PCNX4, PDE10A, PDE4D, PDE4DIP, PDGFC, PDPK1, PDSS2, PDXDC1, PDZRN3, PGBD5, PGM2L1, PGM5, PHACTR2, PHACTR4, PHF20, PHF21A, PHLDB1, PHLPP1, PHLPP2, PHTF1, PICALM, PIK3R1, PIKFYVE, PIP5K1A, PITPNC1, PKD2, PKHD1, PKIA, PKN2, PKNOX2, PKP4, PLAGL1, PLCB4, PLCE1, PLCL1, PLEC, PLEKHG5, PLEKHM2, PMEPA1, PMM2, PNKP, PNP, POLR2B, PPARGC1A, PPFIA4, PPFIBP1, PPM1B, PPM1G, PPM1L, PPP1R12B, PPP1R14C, PPP2R5A, PPP2R5E, PPP3CA, PPP3CC, PRAMEF14, PRAMEF2, PRAMEF25, PRAMEF4, PRAMEF5, PRAMEF9, PRICKLE2, PRKCA, PRKD1, PRKDC, PRKN, PRR16, PRRC2B, PRRX1, PRSS23, PSPC1, PTAR1, PTGES3, PTGFR, PTP4A1, PTPN13, PTPRM, PTPRR, PTRH2, PUM1, PXN, QKI, QRICH1, QTMAN, RAB10, RAB6A, RAB7A, RAB8B, RABGAP1L, RANBP2, RANGAP1, RAP1B, RAPGEF2, RASA1, RASA2, RASAL2, RASSF3, RASSF4, RBBP6, RBFOX1, RBFOX2, RBM20, RBM24, RBM25, RBM39, RBM5, RBM6, RBMS2, RBMS3, RC3H2, RCOR1, RCSD1, RECK, REEP1, RELL1, RESF1, RFTN1, RFX3, RHOA, RHOBTB1, RHOBTB3, RHPN2, RIN2, RIPOR2, RMND1, RNF115, RNF125, RNF217, RNF24, RNGTT, RNMT, RPS6KA3, RPS9, RPTOR, RREB1, RSBN1L, RSRC2, RSRP1, RTF1, RTN3, RUNX1, RUNX2, RYR1, SAE1, SAMD12, SAMD4A, SAMD8, SATB2, SBNO1, SCAPER, SCMH1, SCN4A, SDK1, SEC63, SEMA3C, SEMA6A, SENP5, SEPTIN11, SEPTIN9, SERINC2, SERINC5, SERPINB6, SERPINE1, SETD7, SFTPD, SGCD, SGCG, SH3D19, SH3PXD2A, SH3PXD2B, SHISA9, SHLD2, SHQ1, SIAH1, SIPA1L1, SIPA1L3, SLC16A1, SLC16A10, SLC1A3, SLC20A2, SLC25A16, SLC25A17, SLC2A3, SLC34A2, SLC38A6, SLC3A1, SLC49A4, SLC4A4, SLC6A16, SLC8A3, SLC9A9, SLCO3A1, SLF2, SLFNL1, SLMAP, SMAD1, SMAD3, SMARCC1, SMARCD3, SMG6, SMS, SNED1, SNRK, SNTB1, SNX25, SNX6, SORBS1, SORT1, SOS2, SOX5, SPAG16, SPARC, SPATS2L, SPDYE5, SPG7, SPIDR, SPTBN1, SRBD1, SRGAP1, SRP19, SRPK2, SRPX2, SRRM1, SRSF10, SRSF11, SSBP2, STAG1, STARD13, STAU1, STC2, STIM2, STK10, STK17B, STK33, STK39, STX12, STX6, STXBP6, SULF1, SUPT6H, SVIL, SYNE1, SYNE2, SYNJ2, SYT1, SYT14, SYTL2, TAF12, TAF1D, TAF4B, TANC1, TANC2, TAOK3, TBC1D1, TBC1D12, TBC1D15, TBC1D16, TBC1D23, TBC1D8, TBCB, TCEA1, TCF12, TCF25, TEAD4, TENM3, TENM4, TENT2, TENT5A, TERF2IP, TESK2, TEX14, TFDP2, TGFB2, TGFBR2, THBS1, THOC5, THRAP3, THRB, THSD4, TIMM23B, TLN2, TMEM108, TMEM117, TMEM120B, TMEM144, TMEM182, TMEM41B, TNS1, TNS3, TOMM40, TOX4, TP63, TPD52L1, TPM4, TPRG1, TRA2B, TRAK2, TRAM2, TRAPPC8, TRDN, TRIM43, TRIM43B, TRIM60, TRIM72, TRIO, TRIP12, TRPC6, TRPM7, TSACC, TSC22D1, TSPAN9, TTC27, TTC28, TTC3, TTLL5, TTN, TULP4, TUT4, TYW1, TYW1B, UBAP1, UBASH3B, UBE2E2, UBE2E3, UBE2K, UBE4B, UBR1, UBXN4, UGP2, UNC13B, UNC5D, UPF2, USP25, USP28, USP34, USP39, UST, UTP20, UTRN, UVRAG, VCAN, VGLL3, VPS13B, VPS53, VSTM4, VWC2L, WAPL, WASF2, WDR45B, WDR47, WDR70, WIPF3, WNT5B, WWTR1, XPO4, XRCC5, YME1L1, YTHDF3, YY1, ZBED5, ZBTB16, ZBTB20, ZBTB35, ZC2HC1A, ZCCHC10, ZCCHC8, ZCCHC9, ZDHHC17, ZEB1, ZEB2, ZER1, ZFHX3, ZFHX4, ZFP36L1, ZFYVE1, ZHX3, ZNF106, ZNF217, ZNF254, ZNF354A, ZNF385B, ZNF521, ZNF586, ZNF589, ZNF596, ZNF608, ZNF609, ZNF611, ZNF791, ZNF827, ZNF83, ZNF875, ZNHIT6, ZSCAN4

Column: table_s3_20230913_ddad186.xlsx-DUX4-aff_II-Unnamed_1
Genes (1356): ABCC5, ABCF1, ABI3BP, ABTB2, ACAA2, ACADVL, ACAP2, ACOT11, ACTA1, ACTA2, ACTB, ACTC1, ACTG1, ACTN2, ACTR1A, ACYP2, ADAM17, ADAMTS6, ADARB1, ADI1, ADK, ADRM1, AEBP2, AGAP1, AGBL1, AGO3, AHCYL2, AHNAK, AHSA1, AIF1L, AK1, AK5, AKAP6, AKR1B1, AKT3, ALDH1A1, ALDH1B1, ALDH9A1, ALKBH7, AMBRA1, ANAPC11, ANK2, ANKRD10, ANKRD17, ANKRD28, ANO4, ANO6, ANTXR1, ANXA5, ANXA6, AOPEP, AP2M1, AP2S1, APBB2, APOE, APOO, APRT, ARF1, ARFGEF1, ARHGAP10, ARHGAP21, ARHGAP24, ARHGAP42, ARHGAP6, ARHGDIA, ARHGEF3, ARHGEF7, ARID1B, ARID2, ARID5B, ARL6IP4, ARL6IP5, ARLN, ARMCX3, ARMH3, ARPC3, ARPP21, ASAP1, ASB1, ASB5, ATF5, ATG7, ATP1B4, ATP5F1A, ATP5F1B, ATP5F1D, ATP5F1E, ATP5IF1, ATP5MC1, ATP5MC2, ATP5MC3, ATP5MG, ATP5MJ, ATP5PB, ATP5PF, ATP6AP1, ATP6V0A1, ATP6V0B, ATP6V0E1, ATP6V1E1, ATP6V1F, ATP9B, ATXN1, AURKAIP1, B2M, BABAM2, BACH1, BAIAP2L1, BANF1, BASP1, BCAM, BCAP31, BCAS3, BCAT1, BCKDHB, BCLAF1, BEST3, BEX3, BICD1, BIN1, BIRC6, BOP1, BRAF, BRK1, BSG, BTBD9, BTF3, BTRC, BUD31, C12orf42, C12orf57, C19orf53, C1QBP, C1orf122, CACNA2D1, CACYBP, CADM2, CALD1, CALM1, CALM3, CALR, CALU, CAMK2D, CAMKMT, CANX, CAP2, CAPN1, CAPNS1, CAV1, CAVIN1, CAVIN3, CBFA2T2, CBLB, CBR4, CBX5, CCDC124, CCDC141, CCDC80, CCDC85B, CCN2, CCNA1, CCND1, CCNH, CCNY, CCSER2, CCT2, CCT3, CCT4, CCT5, CCT6A, CCT7, CCT8, CD151, CD63, CD81, CD99, CDC14A, CDC25B, CDC37, CDH13, CDK13, CDKAL1, CDKN1A, CDKN1C, CDV3, CELF2, CENPB, CENPP, CEP112, CEP128, CFL1, CFL2, CHCHD1, CHCHD10, CHCHD2, CHCHD3, CHD2, CHD3, CHD9, CHMP2A, CHMP3, CHMP4B, CHMP5, CHPF, CHRNA1, CHTOP, CIAO2B, CIRBP, CKAP4, CKB, CKM, CLASP1, CLIC1, CLPP, CLPTM1L, CLTB, CMSS1, CNOT2, CNOT6L, CNP, COA3, COA4, COASY, COBLL1, COL1A1, COL1A2, COL24A1, COL25A1, COL3A1, COL6A1, COL6A2, COMMD6, COP1, COPE, COPS6, COPS9, COPZ1, CORO1C, COX4I1, COX5A, COX5B, COX6A2, COX6B1, COX6C, COX7A2, COX7B, COX7C, COXFA4, CPED1, CPLANE1, CRADD, CRIM1, CRIP2, CRPPA, CRYAB, CSDE1, CSRNP3, CSRP2, CSRP3, CST3, CSTB, CTBP2, CTDSPL, CTSA, CTSB, CUTA, CUX1, CYB5R1, CYB5R3, CYC1, CYCS, CYRIB, DAD1, DBI, DBN1, DCLK1, DCTN2, DCTN3, DDAH2, DDB1, DDT, DDX21, DDX24, DDX3X, DDX54, DENND1A, DENND2B, DES, DGKI, DHFR, DHX38, DIAPH2, DIP2B, DIP2C, DLG1, DLG2, DMAC1, DMD, DNAAF9, DNAJA1, DNM3, DOCK9, DOHH, DRAP1, DSP, DSTN, DTNA, DTWD1, DYNC1H1, DYNC1LI2, DYNLL1, DYNLL2, DYNLRB1, DYNLT1, DYRK1A, ECH1, ECHS1, EDF1, EEF1A1, EEF1B2, EEF1D, EEF2, EFEMP2, EFNA5, EHBP1L1, EHD1, EID1, EIF1, EIF1B, EIF2S2, EIF3A, EIF3B, EIF3F, EIF3I, EIF3J, EIF4A1, EIF4A2, EIF4B, EIF4G1, EIF4G2, EIF4G3, EIF4H, EIF5A, EIF5B, ELF1, ELL2, ELN, ELOB, ELOC, EMC10, EMC4, EMC6, EML6, EMP3, ENO1, ENO3, ENY2, EPHB1, EPS15L1, ERBIN, ERH, ERP29, ESYT2, ETF1, ETFB, EVI5, EXOC4, EXOC6, EXOC6B, EXOSC4, EXT1, FABP3, FAF1, FAM120B, FAM13A, FAM13B, FAM13C, FAM168A, FAM168B, FAM222B, FAM50A, FASN, FAU, FBXL17, FBXL20, FBXL7, FBXO42, FCHSD2, FER, FHIT, FHL1, FHOD3, FIGN, FILIP1L, FIS1, FITM1, FKBP2, FKBP3, FKBP5, FKBP8, FLII, FLNA, FLNC, FLRT2, FMN1, FN1, FNDC3A, FNDC3B, FNIP2, FOCAD, FOLR1, FOXJ3, FOXO1, FOXO3, FOXP1, FRAS1, FRY, FSTL3, FTH1, FTL, FTO, FXR2, FYTTD1, GABARAP, GABARAPL2, GADD45GIP1, GAPDH, GATAD2B, GBE1, GBF1, GGACT, GHITM, GLIS3, GNA11, GNAS, GNB2, GNG5, GOLGA3, GOLGB1, GPATCH8, GPC1, GPHN, GPS2, GPX4, GRHPR, GRINA, GRN, GSE1, GSK3B, GSN, GSTP1, GTF2F1, GTF2H5, GTF2IRD1, GTF3C6, GUK1, H2AJ, H2AZ1, H2AZ2, H3Y1, HADHA, HDAC4, HDAC8, HDAC9, HDGF, HDGFL2, HDLBP, HECTD4, HERC4, HIF1AN, HINT1, HIP1, HJV, HLA-A, HLA-B, HLA-C, HMBOX1, HMGN2, HNRNPA1, HNRNPA2B1, HNRNPAB, HNRNPF, HNRNPH2, HNRNPK, HNRNPM, HNRNPU, HRAS, HRC, HS3ST5, HS6ST2, HSBP1, HSD17B10, HSF1, HSP90AA1, HSP90AB1, HSP90B1, HSPA1A, HSPA4, HSPA5, HSPA8, HSPA9, HSPB1, HSPB3, HTATSF1, HTRA1, IDH2, IDI1, IFI27, IFI6, IFITM2, IFITM3, IGF1R, IGF2BP2, IL17B, IL1R1, IL32, ILF2, ILF3, IMMP2L, INPP4B, INPPL1, INTS1, INVS, IPO5, ISG15, ISOC2, ITCH, ITGB1BP2, ITM2B, ITM2C, ITPR1, ITPR2, ITSN1, JARID2, JMJD1C, JPT1, JSRP1, KANK2, KANSL1, KARS1, KAZN, KDM6A, KIAA1217, KIF13A, KIF1C, KIF2A, KIF5B, KLF12, KLHL29, KLHL41, KPNA2, KPNB1, KRT10, LAGE3, LAMA2, LAMB2, LAMP1, LAMTOR1, LAMTOR2, LAMTOR4, LAMTOR5, LAPTM4A, LARGE1, LCOR, LDHA, LDHB, LDLRAD3, LEUTX, LGALS1, LGALS3, LGALS3BP, LMAN2, LMNA, LMOD3, LPP, LRBA, LRCH3, LRP10, LRP4, LRPAP1, LRRC1, LRRC39, LRRC59, LRRFIP1, LRRFIP2, LSM14A, LSM3, LSM4, LSM7, LUM, MACROD1, MACROD2, MAGED1, MAGED2, MAGI1, MAGI2, MALSU1, MAML2, MAML3, MAN2A1, MANF, MAP1A, MAP1B, MAP1LC3B, MAP2K2, MAP3K5, MAP4K3, MAP7D1, MAPRE1, MARCHF1, MARCKS, MARCKSL1, MARK3, MAZ, MBD3, MBD3L2, MBD3L2B, MBD3L3, MBD3L5, MBD5, MBNL1, MCU, MDH2, MDK, MDM4, MECOM, MED13L, MEF2A, METAP2, METTL15, MFAP1, MFN2, MGAT4B, MICOS13, MICU1, MKLN1, MLEC, MLIP, MLLT10, MLLT11, MMP2, MNAT1, MOSMO, MPC2, MRFAP1, MRPL14, MRPL15, MRPL20, MRPL22, MRPL27, MRPL28, MRPL36, MRPL40, MRPL41, MRPL43, MRPL51, MRPL55, MRPL57, MRPS12, MRPS21, MRPS23, MRPS34, MRPS6, MRPS7, MRTFA, MSI2, MT-ATP6, MT-CO1, MT-CO2, MT-CO3, MT-CYB, MT-ND1, MT-ND2, MT-ND3, MT-ND4, MT-ND4L, MT-ND5, MT-ND6, MT2A, MTHFD1L, MTSS1, MTURN, MUSK, MVP, MYBPC1, MYBPH, MYDGF, MYH1, MYH2, MYH3, MYH7, MYH8, MYL1, MYL11, MYL12A, MYL12B, MYL2, MYL4, MYL6, MYL6B, MYL9, MYO10, MYO18B, MYO1C, MYO1E, MYOG, MYPN, MZT2B, N4BP2L2, NAALADL2, NANS, NAV2, NAV3, NBPF20, NCAM1, NCBP2, NCOA1, NDUFA1, NDUFA12, NDUFA2, NDUFA6, NDUFA8, NDUFAB1, NDUFAF3, NDUFB10, NDUFB11, NDUFB2, NDUFB3, NDUFB4, NDUFB7, NDUFB9, NDUFS2, NDUFS3, NDUFS5, NDUFS6, NDUFS7, NES, NF1, NFAT5, NFE2L1, NHP2, NHSL1, NLK, NNMT, NONO, NOP10, NOTCH2, NPAS2, NPC2, NPM1, NQO1, NR2F6, NRBP1, NRF1, NRIP1, NSA2, NT5C2, NTMT1, NUAK1, NUCKS1, NUCLEOLIN, NUDC, NUDT14, NUDT16L1, NUDT3, NUMB, OBSL1, ODC1, OOEP, OPHN1, OS9, OSBPL10, OST4, OSTC, P4HB, PA2G4, PAAF1, PABPC4, PAK1, PAN3, PARD3, PARD3B, PARK7, PARN, PARP1, PBX1, PBXIP1, PCBP1, PCDH9, PCYT1A, PDAP1, PDE4D, PDGFC, PDHA1, PDIA3, PDIA4, PDIA6, PDS5B, PDSS2, PDXDC1, PDZRN3, PEA15, PEBP1, PEG10, PFDN2, PFDN5, PFDN6, PFKL, PFN1, PGAM1, PGK1, PHACTR2, PHACTR4, PHB1, PHB2, PHC3, PHF14, PHLDA3, PHLPP1, PHPT1, PIBF1, PICALM, PIGT, PIN1, PINK1, PIP4K2A, PIP5K1A, PKD2, PKHD1, PKM, PKN2, PKNOX2, PLCB4, PLEC, PLEKHA4, PLEKHA7, PLIN3, PLPP1, PLXDC2, PLXNA1, PMVK, PNISR, PNKD, POLA1, POLR2E, POLR2L, POMP, POSTN, PPA1, PPDPF, PPIA, PPIB, PPIC, PPM1E, PPP1CA, PPP1R12B, PPP1R14B, PPP1R9A, PPP2R1A, PPP2R3A, PPP3CA, PPP3CC, PPP6R1, PRAMEF12, PRAMEF8, PRAMEF9, PRDX1, PRDX5, PRDX6, PRELID1, PRICKLE1, PRIM2, PRKAR1A, PRKD1, PRKN, PRMT1, PROB1, PRR13, PRR16, PRRC2A, PRUNE2, PSAP, PSD3, PSMA4, PSMA7, PSMB1, PSMB2, PSMB5, PSMB6, PSMB7, PSMC1, PSMC3, PSMC4, PSMD2, PSMD3, PSMD4, PSMD7, PSMD8, PSME1, PTBP2, PTK2, PTMA, PTMS, PTPN4, PTPRG, PTPRK, PTPRM, PUF60, PUM1, QKI, R3HDM1, R3HDM2, RAB11FIP3, RAB15, RAB1B, RABAC1, RABGAP1L, RABL6, RAC1, RACK1, RAD51B, RALBP1, RALGAPA1, RALGPS2, RAMP1, RAN, RANBP2, RAP1GDS1, RAPH1, RARRES2, RASA1, RASAL2, RBFOX1, RBM6, RBM8A, RBMS1, RBP1, RBPJ, RBX1, RCN1, RECK, REEP1, REEP5, RER1, RERE, REV3L, REXO4, RFPL4B, RFTN1, RFX3, RFX7, RHOA, RIC8A, RICTOR, RIN2, RIPOR2, RNF111, RNF187, RNF7, RNH1, ROMO1, RORA, RPL10, RPL10A, RPL11, RPL13, RPL13A, RPL14, RPL15, RPL18, RPL19, RPL22L1, RPL23, RPL23A, RPL26L1, RPL27, RPL27A, RPL28, RPL29, RPL30, RPL32, RPL34, RPL35, RPL35A, RPL36, RPL36AL, RPL37A, RPL4, RPL41, RPL5, RPL6, RPL7, RPL7A, RPL7L1, RPL8, RPLP0, RPLP1, RPLP2, RPN1, RPS11, RPS14, RPS15, RPS16, RPS17, RPS19, RPS19BP1, RPS2, RPS20, RPS23, RPS24, RPS25, RPS27A, RPS27L, RPS3, RPS3A, RPS4X, RPS4Y1, RPS5, RPS6, RPS6KC1, RPS7, RPS8, RPS9, RPSA, RRAGA, RRAS2, RSL1D1, RTL8C, RTN2, RTN4, RTRAF, RUFY3, RUNX1, RUNX2, S100A10, S100A11, S100A13, S100A16, S100A4, S100A6, SAC3D1, SAMD4A, SAMD5, SAP18, SBDS, SBF1, SBF2, SCAF1, SCAND1, SCD, SCFD1, SCFD2, SCRIB, SDCCAG8, SDF2L1, SDK1, SEC61G, SELENOK, SELENOM, SELENOW, SEMA6B, SERBP1, SERF2, SERINC1, SERINC3, SERPINF1, SERPINH1, SET, SETD7, SF3B2, SF3B5, SF3B6, SGCA, SGCB, SGCD, SGCG, SGTA, SH3BGRL3, SH3RF3, SHISA9, SIK3, SIPA1L1, SIPA1L3, SKP1, SLC12A2, SLC20A2, SLC24A2, SLC25A16, SLC25A3, SLC25A4, SLC25A5, SLC25A6, SLC38A6, SLC4A2, SLC4A4, SLC4A7, SLMAP, SLN, SLX9, SMG6, SMPX, SMTN, SMYD3, SNAP23, SNED1, SNRPB, SNRPB2, SNRPC, SNRPD1, SNRPD2, SNRPD3, SNRPE, SNTB1, SNU13, SOD1, SORBS1, SORBS2, SOX11, SPAG7, SPARC, SPATS2L, SPCS1, SPDYE2, SPG11, SPIDR, SPRED2, SQSTM1, SRP14, SRPK2, SRRM2, SRSF3, SSBP2, SSH2, SSNA1, SSPN, SSR2, SSR3, SSR4, SSU72, ST13, STAG1, STARD13, STEAP1B, STIP1, STK25, STK3, STK39, STMN1, STOML2, STRAP, STRN3, STUB1, STXBP6, SUB1, SUPT3H, SUPT4H1, SUPT5H, SURF4, SURF6, SYNE1, SYNPO2, SYNPO2L, SYT1, TAF1, TAF2, TAF7, TAGLN, TALDO1, TANC1, TANC2, TASP1, TBC1D19, TBC1D5, TBCB, TCAF1, TCAP, TCEAL4, TCEAL9, TCF12, TCF7L2, TCP1, TEAD1, TENM3, TENT2, TFCP2, THADA, TIAM2, TIMM10, TIMM13, TIMM23B, TIMM8B, TIMP1, TIMP2, TLE4, TLE5, TLN1, TLN2, TMA7, TMBIM6, TMCC1, TMED2, TMED9, TMEM108, TMEM117, TMEM131, TMEM132A, TMEM135, TMEM147, TMEM160, TMEM38B, TMEM50A, TMSB10, TMSB4X, TNIK, TNNC1, TNNC2, TNNI1, TNNI2, TNNT1, TNNT2, TNNT3, TNS1, TOMM20, TOMM22, TOMM7, TP53I3, TP53INP2, TPI1, TPM1, TPM2, TPT1, TPTEP2-CSNK1E, TRAK1, TRIM28, TRIM43, TRIO, TRIR, TRMT112, TRPM7, TRPS1, TSC22D1, TSEN34, TSHZ3, TSPO, TSPYL1, TTC17, TTC28, TTLL5, TTN, TUBA1A, TUBA1B, TUBA1C, TUBB, TUBB2A, TUBB4B, TUBB6, TUFM, TULP4, TUT4, TXNL4A, TXNRD1, TYW1, TYW1B, UBA1, UBA2, UBA52, UBAP2, UBB, UBC, UBE2D2, UBE2E1, UBE2E2, UBE2E3, UBE2G1, UBE2K, UBE2L3, UBE2M, UBE2S, UBL5, UBQLN4, UBXN1, UCP2, UFC1, UGGT2, UNC45B, UQCR10, UQCRB, UQCRC1, UQCRC2, UQCRFS1, UQCRH, UQCRQ, USP11, USP22, USP32, USP54, UST, UTP3, UTRN, UVRAG, VAMP5, VAT1, VCP, VDAC1, VDAC2, VIM, VMP1, VPS13B, VPS28, VPS54, VTI1A, VWA8, WDFY2, WDFY3, WDPCP, WDR1, WDR70, WIPF3, WNT5B, WSB1, WSB2, WWOX, XG, XIRP1, XIRP2, XKR6, XPO4, XRCC6, YBX1, YBX3, YWHAB, YWHAE, YWHAG, ZC2HC1A, ZC3H13, ZCCHC7, ZFAND3, ZFPM2, ZHX2, ZMAT2, ZMYM2, ZNF106, ZNF385B, ZNF385D, ZNF407, ZNF431, ZNF521, ZNF565, ZNF586, ZNF608, ZNF609, ZNF622, ZNF644, ZNF90, ZNHIT1, ZSWIM6

Column: table_s5_20230913_ddad186.xlsx-FvsC_-_Early_Myonuclei-Unnamed_1
Genes (322): ABCA6, ABL2, ACTA1, ACTB, ACTN1, ADAM12, ADAMTS12, ADAMTSL1, ADARB1, ADGRL2, AEBP2, AKAP12, ALCAM, ALDH1L2, ANGPTL4, ANK2, ANKH, ANKRD10, ANXA1, ANXA2, ARHGAP31, ARL17B, ASB5, ATF3, ATP10A, B2M, BCAR3, C1orf21, C5AR1, CACNA1C, CADPS2, CALD1, CALR, CAMK2D, CAVIN1, CCDC200, CCDC80, CCN2, CCN4, CD63, CDH13, CDK14, CDK8, CELF2, CEP112, CHN1, CHSY3, CMSS1, COL11A1, COL12A1, COL1A1, COL1A2, COL25A1, COL3A1, COL5A1, COL6A1, COL6A2, COL6A3, COL8A1, CREB3L1, CTSC, DAAM2, DCLK1, DCLK2, DDAH1, DENND2B, DEPTOR, DGKI, DHRS3, DIAPH3, DLC1, DMD, DNM3, DOCK10, DOCK4, DOCK9, DPH6, DTNA, EBF1, EBF2, EDIL3, EEF1A1, ELL2, EMP1, ENAH, EPHA3, EPSTI1, F3, FAM110B, FAP, FBLN5, FBN1, FBN2, FDPS, FGF14, FGF7, FHIT, FKBP10, FKBP5, FLNB, FMN1, FN1, FOS, FOSB, FOXO1, FOXO3, FRMD3, FRMD6, FRMPD4, FTL, GALNT10, GAPDH, GBE1, GLI2, GLUL, HES1, HGF, HMCN1, HMGCS1, HSPB1, ID3, IFI6, IGFBP7, IL1R1, IL32, IMMP2L, IP6K3, ISG15, ITGA11, ITGAV, ITGB1, ITPRIP, JUND, KAZN, KCNQ5, KHDRBS3, KIF13B, KIF26B, KLF6, KLF7, LAMA2, LDLRAD3, LGALS1, LIMA1, LMCD1, LOX, LOXL2, LTBP2, MAN2A1, MAP3K5, MARCKS, MAT2A, MBOAT2, MEIS2, MEOX2, MICAL2, MLXIPL, MRC2, MRPS22, MT-ATP6, MT-CO3, MT-CYB, MT-ND1, MT-ND4, MTSS1, MUSK, MYH9, MYL11, MYO9B, MYPN, NALF1, NAMPT, NCAM1, NCAM2, NCOA1, NEBL, NEK7, NID2, NKAIN3, NLGN1, NLGN4X, NOX4, NPAS3, NPNT, NREP, NRG1, NTM, OSBPL10, PAPPA, PAPSS2, PAWR, PCBP3, PDE10A, PDE3A, PDE4D, PDGFRB, PIK3R1, PKM, PKNOX2, PLA2R1, PLAT, PLAU, PLCB1, PLCB4, PLCL2, PLOD2, POSTN, PPARGC1A, PPIB, PPM1L, PRDX1, PRICKLE1, PRKD1, PRKG1, PRKN, PRRX1, PRSS23, PTGFR, PTPRG, PTX3, QKI, RAI14, RANBP17, RBM20, REV3L, RNASE10, RND3, ROBO2, ROR1, RPL13, RPL15, RPL35, RPL41, RPS15, RPS2, RTN1, S100A11, S100A6, SASH1, SAT1, SCUBE3, SEC24D, SELENOW, SEMA5A, SERF2, SERPINE1, SERPINE2, SGIP1, SIM1, SKIL, SLC1A1, SLC38A2, SLC46A3, SLC8A1, SLIT2, SNED1, SNTB1, SORBS2, SPACA6, SPATS2L, SRGAP1, SRGN, SRPX2, SSBP2, ST6GAL2, ST6GALNAC5, STAT1, STC2, STK38L, STON2, STXBP6, SULF1, SULT1E1, SVEP1, SVIL, TAGLN, TANC2, TBC1D5, TFPI, THBS2, THSD4, TIMP1, TIMP3, TLN2, TMEM108, TMEM144, TMSB10, TMSB4X, TNC, TNNC1, TNNC2, TNNI1, TNNT2, TNS3, TPM1, TPM2, TRHDE, TRIM55, TRIM9, TRIO, TRPS1, TSHZ2, TTN, TUBA1A, TUBB6, TUSC3, TXNIP, UACA, UAP1, UGDH, UGP2, USP39, VEGFC, VIM, WWOX, ZBTB20, ZC3H3, ZEB2, ZFP36L1, ZNF385B, ZNF608, ZNF804A

Column: table_s5_20230913_ddad186.xlsx-FvsC_-_Middle_Myonuclei-Unnamed_1
Genes (191): ACTB, ACTC1, ADAM19, ADGRE2, AEBP2, AGBL1, ANK2, ANXA2, APOO, ARL17B, B2M, BAIAP2L1, CADM2, CALR, CARMIL1, CAV1, CCDC200, CCDC80, CCNA1, CD63, CDH15, CDK6, CEMIP, CHRNA1, CLIC4, COL11A1, COL1A1, COL1A2, COL25A1, COL3A1, COL4A1, COL6A1, COL6A2, COL6A3, CRIP2, CST3, CYB5R1, DAPK2, DLG2, DYNLL1, DYRK1A, EEF1A1, EIF4E2, EML6, EYA4, F13A1, FADS3, FDPS, FHIT, FILIP1, FKBP5, FN1, FOXO1, FOXP2, FRMD4B, FRMPD4, FTH1, GAPDH, GBE1, GLIS3, GPC6, GRAMD2B, HES1, HES6, HEYL, HINT1, HSP90AB1, HSP90B1, HSPA5, HSPA8, HSPB1, IFI6, IL32, IMMP2L, ISG15, JPT1, KIFC3, KLHL29, LGALS1, LIMCH1, LMCD1, LTBP2, MAGI1, MAGI2, MAT2A, MNAT1, MT-ATP6, MT-CO1, MT-CO2, MT-CO3, MT-CYB, MT-ND1, MT-ND2, MT-ND3, MT-ND4, MT-ND5, MT2A, MYBPH, MYH3, MYH9, MYL11, MYL4, MYL6B, MYL9, NTM, OOEP, PCDH9, PFN1, PHACTR1, PKM, PLEKHA6, PLEKHA7, PLIN3, POSTN, PPARGC1A, PPDPF, PPIB, PPME1, PPP1R12B, PRDX1, PRKD1, PRKN, PRUNE2, PTGFR, PTPRG, RNASE10, RPL10, RPL13, RPL14, RPL15, RPL19, RPL27A, RPL29, RPL35, RPL36AL, RPL41, RPL7, RPL8, RPS15, RPS16, RPS19, RPS2, RPS23, RPS27A, RPS27L, RPS3, RPS4X, RPS9, S100A11, S100A6, SAMD5, SASH1, SCAMP3, SELENOW, SERF2, SERPINE1, SERPINH1, SGCD, SLC12A2, SORBS2, SORCS1, SRGAP2B, SRP14, SSUH2, TAGLN, TENM3, TIMP1, TIMP3, TMEM144, TMSB10, TMSB4X, TNNC1, TNNC2, TNNI1, TNNT2, TNNT3, TPM2, TRIM9, TRPS1, TSC22D1, TUBA1A, TUBA1B, TUBB, UBB, USP39, USP53, VIM, VSTM4, WWOX, ZNF385B, ZNF521

Column: table_s5_20230913_ddad186.xlsx-FvsC_-_Late_Myonuclei-Unnamed_1
Genes (260): ABI3BP, ABLIM1, ABLIM2, ACTA2, ACYP2, ADAM19, ADAMTS9, ADARB1, AGL, AHR, AK1, ALCAM, ANK2, ANKRD44, ANO4, APOO, ARGLU1, ARL17B, ARNT2, ASB5, ASPH, ATP1B4, ATP2A2, ATP2B1, B2M, BAIAP2L1, BAIAP2L2, BCR, BICD1, CALD1, CALN1, CARMIL1, CASS4, CCDC12, CCDC200, CD109, CD36, CD63, CDH11, CDH15, CEMIP, CERT1, CHRNA1, CKB, CLIC4, CNN3, COBLL1, COL11A1, COL1A1, COL1A2, COL24A1, COL3A1, CPEB4, CREB3L2, CRIM1, CSRNP3, DAB1, DDX17, DGKI, DIAPH2, DKK2, DLG2, DMBT1, DMD, DPP4, DRP2, DYRK1A, EEF1A1, EGLN1, EIF4E2, ENO3, EPHB1, EPM2A, ERBB4, EXOC6, EXOC6B, F13A1, FAM13C, FBLIM1, FBXO32, FDPS, FEZ2, FGF7, FHIT, FKBP5, FLRT2, FMNL1, FOXP2, FRAS1, FRMD4B, GALNT10, GAPDH, GPC5, GRK3, HDAC9, HECW2, HHAT, HNRNPH1, HOOK2, HS6ST2, HSDL2, HSPB1, IDH2, IER2, IFI6, IL32, INPP5F, ISG15, KANSL1L, KCNMA1, KIFC3, LAMA2, LGALS1, LHFPL2, LRRC39, LRRN1, MAGI2, MAML3, MAP3K14, MARCHF1, MICAL3, MITF, MLIP, MSI2, MT-ATP6, MT-CO3, MT-ND1, MT-ND4, MYBPC1, MYBPC2, MYBPH, MYF6, MYH7B, MYL1, MYL11, MYL4, MYL6B, MYOG, MYOM1, MYOM2, MYOT, MYOZ2, NFIA, NREP, OGT, OSTN, OTUD1, PABPN1, PAM, PCDH9, PDLIM7, PFN1, PIP4K2A, PKHD1, PKM, PLAT, PLCL1, PLEKHA6, PLEKHG5, PLEKHM2, POLR2L, POSTN, POU2F1, PPARGC1A, PPP1R12B, PPP3CA, PRDX1, PRICKLE1, PRKAA2, PRKD1, PRKN, PRRX1, PRUNE2, PSME4, PTPRM, PZP, RAB11FIP3, RASA1, RASSF3, RBM24, RECK, RFX3, RNASE10, ROCK1, RPL10, RPL10A, RPL13, RPL15, RPL19, RPL27A, RPL29, RPL32, RPL35, RPL41, RPL8, RPS11, RPS15, RPS16, RPS19, RPS2, RPS20, RPS23, RPS27A, RPS8, RPS9, RUNX2, S100A6, SAMD4A, SDK1, SELENOW, SERF2, SGCG, SH3GL1, SH3KBP1, SH3RF3, SIRT2, SLAIN2, SLC12A2, SLC35F5, SLCO5A1, SNED1, SORBS1, SRGAP2B, SRGAP2C, SSUH2, ST6GALNAC5, STAC3, SYNPO2, TCF25, TENM3, TIMP1, TMEM144, TMSB10, TMSB4X, TNNC1, TNNC2, TNNI1, TNNI2, TNNT1, TNNT2, TNNT3, TP63, TPM2, TPT1, TRAM2, TRDN, TSC22D1, TTN, TUT4, UBA52, UBE2E2, USP39, UST, UTRN, VWA8, WDFY3, XG, ZEB1, ZNF385B, ZSCAN4

Column: table_s5_20230913_ddad186.xlsx-FvsC_-_DUX4_I-Unnamed_1
Genes (458): ABCA7, ABI3BP, ABLIM1, ABLIM2, ABLIM3, ACAP2, ACSL1, ACYP2, ADAMTS2, ADAMTS6, ADAMTS7, ADARB1, ADGRE2, ADK, ADPGK, AEBP2, AFF1, AFF4, AGPAT4, AHCYL2, AHDC1, AHRR, AIG1, ALPK3, AMBRA1, AMMECR1, ANK1, ANK2, ANKRD10, ANKRD50, ANO4, AP1G1, APLP2, ARFGEF1, ARFGEF2, ARHGAP10, ARHGAP12, ARHGAP24, ASAP1, ATG14, ATP1A2, ATP1B4, ATP2A2, ATP6V1E1, ATXN1, BACH2, BAIAP2L1, BICC1, BMERB1, BNC2, BRWD3, BTAF1, C1RL, C1orf21, CASQ2, CBLB, CCDC12, CCDC200, CCDC50, CCDC91, CCN1, CCNA1, CCT3, CD36, CDC123, CDC14A, CDH13, CDK18, CELF2, CENATAC, CEP112, CERS6, CHP1, CLASRP, CLSTN2, CNOT6L, COA1, COL24A1, COL4A2, COL5A2, COLQ, CPHXL, CPT1C, CREB3L2, CSRNP3, CTDSPL, DAAM2, DAGLB, DAP3, DCLK1, DCUN1D4, DDR2, DDX10, DDX50, DENND1B, DGKI, DHX34, DHX9, DIP2C, DMD, DNM2, DOCK11, DRC2, DRP2, DTNA, DYRK1A, E2F3, EGFR, EIF3B, EIF3H, EIF3M, EML4, EMP2, ENAH, EPHB1, ESF1, EXOC6, EXOSC10, EXT1, FAF1, FAM114A1, FAM13C, FAM174B, FAM222B, FASTKD1, FBXL20, FBXL7, FCHSD2, FDPS, FGF13, FGF7, FGF9, FHIT, FHOD3, FIGN, FILIP1, FKBP5, FMNL2, FNBP4, FNDC3B, FOSL2, FOXN3, FOXO1, FOXP1, FOXP2, FRAS1, FRY, GGT7, GLG1, GLMN, GNB4, GON4L, GPHN, GPM6B, GPR173, GRAMD1B, GRAMD1C, GRK3, GTF2F2, GTF2H2C, HACD1, HDAC9, HDLBP, HECTD2, HERC1, HIPK2, HS2ST1, HSDL2, HSPB1, HSPBAP1, HSPG2, IER2, IFI6, IL1R1, IL32, ILRUN, INPP5B, IRS1, ITCH, ITGA4, JAM2, KCND2, KCNE4, KCNJ6, KCNQ1, KCNQ5, KLF10, KPNA6, LAMA2, LARS2, LCAT, LCOR, LDB3, LDLRAD3, LGALS1, LHFPL6, LMO3, LRCH1, LRRFIP1, LSM14A, LURAP1L, MACF1, MAGI1, MAGI2, MAP4, MAPKAP1, MBD3L2, MBD3L5, ME3, MEF2C, MEGF10, METTL16, MFHAS1, MFN1, MFSD11, MLIP, MLXIPL, MRAS, MSRB3, MTCL1, MTSS1, MTSS2, MUSK, MYBPC1, MYCBP2, MYL11, MYL6B, MYO18B, MYOM3, MYOT, N4BP2L2, NANS, NAV3, NCAM1, NCOA3, NEXN, NFATC2IP, NFIL3, NFIX, NFX1, NKAIN1, NPAS3, NPEPPS, NPLOC4, NR2C1, NREP, NUP153, OBSCN, OLA1, OLFML2B, OSBPL10, OSBPL6, OXSR1, P2RX6, PALM2AKAP2, PANK1, PARN, PBX1, PCMT1, PDE10A, PDE4DIP, PDE7B, PDZRN3, PGBD5, PGM5, PHACTR2, PHACTR4, PHF20, PHF21A, PHKA1, PIK3R1, PIP5K1A, PKD2, PKIA, PKN2, PLCB4, PLCL1, PLEKHM2, PLPP1, PMM2, PNKP, POLR2B, PPM1L, PPP2R5A, PPP3CC, PRDX1, PRKD1, PRKN, PROX1, PRRC2B, PRRX1, PSPC1, PTGFRN, PTP4A1, PTPRM, PTPRS, PUM1, PZP, QKI, R3HDM1, RAB6A, RAB7A, RAB8B, RABGAP1L, RANBP2, RARB, RASAL2, RBBP6, RBFOX1, RBFOX2, RBM24, RBM25, RBM5, RBM6, RBMS2, RBMS3, RCOR1, REV3L, RFTN1, RFX3, RHOBTB3, RIN2, RMND1, RNF115, RNF24, RNMT, ROCK2, RPL10, RPL13, RPL15, RPL35, RPL41, RPL8, RPS16, RPS2, RPS23, RPS6KA2, RPS9, RSBN1L, RSRC2, RTF1, RUNX1, RUNX2, SAE1, SAMD4A, SAMD8, SCARB1, SCMH1, SCN4A, SDK1, SENP5, SEPTIN11, SEPTIN9, SERF2, SGCD, SGCG, SH3PXD2A, SH3RF3, SHISA9, SHLD2, SHOC1, SIM1, SIPA1L1, SLC25A16, SLC2A3, SLC34A2, SLC38A2, SLC49A4, SLC4A4, SLC7A11, SLC8A3, SLCO5A1, SLFNL1, SMARCD3, SMG6, SMIM3, SNED1, SNTB1, SNX6, SOCS3, SORBS1, SORCS1, SORT1, SPATS2L, SPG7, SPIDR, SRGAP1, SSBP2, STAU1, STX12, STX6, SUPT6H, SYMPK, TAF12, TBCB, TBX18, TCF25, TEAD4, TENM3, TGFBR1, THSD4, TIMM23B, TMEM117, TMEM120B, TMEM164, TMEM47, TMSB10, TNNC1, TNNC2, TNNT3, TNS1, TOM1L2, TOX4, TPD52L1, TRAM2, TRDN, TRIM43, TRIP12, TSC22D1, TTC27, TTC28, TTC7A, TTN, TYW1, TYW1B, UBE2E2, UBE2E3, UNC13B, USP39, UST, UTRN, VGLL3, VSTM4, WIPF3, WWTR1, XPO4, YME1L1, ZBTB16, ZBTB20, ZC2HC1A, ZCCHC9, ZEB1, ZEB2, ZFAND3, ZFHX3, ZFP36, ZFP36L2, ZHX3, ZNF280D, ZNF385B, ZNF532, ZNF586, ZNF589, ZNF609, ZNF611, ZNF704, ZNF83, ZSCAN4
